Source: Rummagene, which extracts columns of genes from supplementary tables. Genes are given as human symbols even where the study used another organism, and not in the table's order.

Genes (5): CYP17A1, GATA2, IRS2, MAPK6, STARD13
Column: CMJ-128-169.nxml--Predicted_target
Caption: are commonly used to predict human miRNA gene targets. Prediction results [Figure 1 and **Table 4**]  Predicted targets of differentially expressed miRNAsIGF1, IGFBP5MAPK6IRS-2, INSIG1IRS-2IGF1R, IGF2GATA6, IRS-2GATA2CYP17STARD13

Paper: PMC4837833
